Paper: PMC13610893
Source: Rummagene, which extracts columns of genes from supplementary tables. Genes are given as human symbols even where the study used another organism, and not in the table's order.

Column: v1.xml-Table_1-RTK_Axis
Genes (5): MET, EGFR, IGF1R, KDR, PDGFRB
